Paper: PMC12165117
Source: Rummagene, which extracts columns of genes from supplementary tables. Genes are given as human symbols even where the study used another organism, and not in the table's order.

Column: ADVS-12-e17332-s001.pdf-0-Target
Genes (6): CD36, HADH, PNPLA3, PLIN2, CPT2, SLC27A5
